Paper: PMC126239
Source: Rummagene, which extracts columns of genes from supplementary tables. Genes are given as human symbols even where the study used another organism, and not in the table's order.

Column: gb-2002-3-7-research0034.nxml--Symbol
Caption: in the five tissue panels tested according to their expression stability (Figure 2, Table **3**)  Control genes ranked in order of their expression stability*B2MACTBYWHAZRPL13AUBCTBPHPRT1HMBSSDHA - GAPD
Genes (7): GAPDH RPL13A SDHA HPRT1 ACTB YWHAZ UBC

Column: gb-2002-3-7-research0034.nxml--Neuroblastoma; gb-2002-3-7-research0034.nxml--Fibroblast
Genes (7): ACTB TBP RPL13A SDHA UBC HMBS YWHAZ

Column: gb-2002-3-7-research0034.nxml--Leukocyte
Genes (7): HPRT1 RPL13A HMBS TBP ACTB SDHA GAPDH

Column: gb-2002-3-7-research0034.nxml--Bone_marrow
Genes (7): ACTB GAPDH HPRT1 SDHA HMBS YWHAZ TBP

Column: gb-2002-3-7-research0034.nxml--Normal_pool
Genes (7): YWHAZ UBC RPL13A HMBS ACTB HPRT1 TBP
